Paper: PMC6258393
Source: Rummagene, which extracts columns of genes from supplementary tables. Genes are given as human symbols even where the study used another organism, and not in the table's order.

Column: 12917_2018_1695_MOESM1_ESM.xlsx-gene-Table_S1_The_up-_and_down-regulated_genes_in_the_chi-miR-3031_mimics_VS_negetive_control_groups
Caption: genes meeting the designated criteria of p values < 0.05 and |log2 FoldChange| > **1**  Table S1. The up and down-regulated genes in the chi-miR-3031 mimics VS. negative control groups. (XLSX 46 kb)
Genes (283): ABCA12, ABCB1, ABI3BP, ACER1, ADORA2B, AFMID, ANKRD35, ANKRD65, ANTXR2, ANXA13, AREG, ARHGEF19, ARVCF, ASPRV1, ATP1B2, ATP6V1B1, BARX2, BLNK, BMAL2, BNIP3, C1R, C1S, CA5B, CADM4, CALU, CCBE1, CCDC68, CCDC78, CCDC8, CCN2, CD320, CDH11, CDK5R1, CDSN, CEBPA, CFAP43, CHCHD6, CHST11, CIDEA, CLDN8, CNIH3, CORO1A, CPXM1, CRELD2, CRISPLD2, CSPG5, CTF1, CTLA4, CWH43, DGAT2, DHRS12, DLX2, DMKN, DNAAF3, DUSP5, DUSP6, EBF1, EBF4, EDNRA, EEPD1, EFEMP1, EGFL6, ELF5, EMB, EMP3, ENPP3, EPHB6, EREG, ESM1, ETFBKMT, ETS1, F2RL1, FAM13C, FAM167A, FAM171A2, FCHO1, FGF5, FHIT, FMOD, FN3K, FOS, FOSL1, FOXQ1, FRAS1, FRMD4B, FST, FZD8, GABRP, GDF1, GNA14, GNAT1, GPNMB, GPR151, GRIA3, GRIN2C, HAAO, HAPLN3, HAS2, HAS3, HBEGF, HK2, HMGA2, HOXC6, HPSE, HSBP1L1, HSF4, HSP90B1, HSPA5, ID2, IGF2, IGFBP3, IGFBP5, IGSF9B, IL37, IRF8, ITGA2, ITGA7, KCNJ10, KCNK7, KCNN4, KLF6, KLHDC7A, KLHDC8B, KLHL22, KLHL38, KRT18, KRT19, KRT4, KRT79, LAMA3, LAMB3, LAMC2, LAMP3, LAPTM4B, LCP1, LHB, LIF, LSMEM1, LYAR, LYNX1, MAFB, MAFF, MANF, MAP2K6, MARCO, MATN4, MB, MFSD2A, MGAT3, MMP1, MMP13, MSC, MTAP, MTHFR, MYBPH, MYLIP, NAIP, NDRG1, NEDD9, NEURL1B, NKAIN1, NKIRAS1, NLRP6, NOC4L, NOXO1, NPW, NRG1, ODAD3, PAMR1, PAPLN, PDE6A, PDGFD, PEBP4, PGAM2, PHLDA1, PIK3R3, PITX3, PLAUR, PLK3, PLOD2, PMP22, POU2F3, PPM1N, PPP1R14A, PPP1R1B, PRDM12, PRKAR1B, PRKD1, PRKN, PROSER2, PRTFDC1, PRUNE2, PTGS2, PTHLH, PVR, PYURF, RAB19, RASAL1, RASGEF1C, REEP6, RFTN2, RGCC, RIMKLA, RMDN2, RORA, RORC, RRAGB, SACK1C, SACK1E, SACS, SARDH, SAT2, SCML4, SDK1, SELENBP1, SEMA7A, SERPINE1, SERPING1, SESN3, SHBG, SIGIRR, SLC16A3, SLC17A9, SLC22A16, SLC26A4, SLC2A3, SLC38A3, SLC39A2, SLC43A3, SLC9A9, SLCO4A1, SLFNL1, SLITRK6, SMPDL3B, SOCS3, SOSTDC1, SOX10, SOX11, SPATS1, SPRY4, ST3GAL5, STING1, SYNE4, TAF4B, TAGLN, TBXAS1, TCP11L1, TENT5B, TFPI2, TGFA, TGM3, TIMP3, TMEM158, TMEM59L, TMEM74, TMPRSS4, TNNI1, TPPP2, TRIM44, TRIM7, TRIOBP, TUBA1C, TUBB2A, UAP1L1, UBXN11, UCHL1, UNC5C, URB1, UROC1, USP43, VEGFC, VEGFD, VIPR1, WDR93, WNT10A, WNT2B, WNT3A, WNT5B, ZBTB47, ZBTB7C, ZCCHC24, ZNF580, ZNF703
